Gene lists read by software from the paper's tables and supplementary files (Rummagene). Names were converted to human gene symbols, whatever the organism studied; row order is not kept.

Genes (40): GIMAP8, SALL2, ADNP2, KLHL25, IL33R, FRMD5, PRXL2B, SCNN1G, PUS7L, NCOA7, GRK4, FOXRED2, SHISA9, GXYLT2, RAB40C, ARID1B, CXCL1, ZNF687, GPAT2, TUBGCP5, SAMD10, EVC, PGAP2, PRRC2B, ZNF737, ZBTB44, TRPM7, UGT1A8, THOC5, CARNMT1, SEC61A2, DDX31, TIGD1, ARAP3, MAP3K7CL, FAM167A, ZDHHC14, HSD17B1, ARSB, FAM161B
Column: 41392_2023_1511_MOESM2_ESM.xlsx-E6b_Regulatory_unit_top_genes-Unnamed_1608
Caption: to various clusters using well-established sets of marker genes (Fig. 3c and Supplementary Data **1**)  Supplementary Data 1

Genes (38): LRIG1, ZNF19, GTF2A1, METTL2B, ARHGEF33, FLRT2, PYGO1, ROBO3, USP51, KLF10, GASK1B, GIMAP2, NPW, EDC3, CES4A, ANKRD31, PLEKHG4B, FBN1, MDN1, RFTN2, SH3GL3, SDR42E2, ABCA4, ZSCAN18, COL6A2, PARG, FASTKD1, HSPB2, TIGD4, ZC3H8, BBS1, DCAF4L1, GPR34, CFH, BBS12, KCNK7, CACNA1A, TMEM52
Column: 41392_2023_1511_MOESM2_ESM.xlsx-E6b_Regulatory_unit_top_genes-Unnamed_1609
Caption: to various clusters using well-established sets of marker genes (Fig. 3c and Supplementary Data **1**)  Supplementary Data 1

Genes (43): KCNMB1, DSG3, MT1F, LAMC3, RTL5, WDR76, SKAP1, ZNF584, POMT2, MUCL1, SH2D1B, NUP210, BCL2, DALRD3, ADARB2, ERLIN1, RASA1, LBX2, CRLF1, TMEM47, UTY, ZBTB32, RNF212, TIMELESS, CLEC2D, LAMA2, CHAC1, VWA2, PDZRN3, MPHOSPH6, PTCD1, CD99L2, PLK2, RCN3, SIRPG, TSEN2, KLHL15, MT3, RBM14, QPRT, ACTG2, BCAS3, GCNT7
Column: 41392_2023_1511_MOESM2_ESM.xlsx-E6b_Regulatory_unit_top_genes-Unnamed_1610
Caption: to various clusters using well-established sets of marker genes (Fig. 3c and Supplementary Data **1**)  Supplementary Data 1

Genes (39): SSH1, ZFAT, GTF2IRD1, ZNF563, SHPRH, DCAKD, FCHSD1, RIC8B, ABCA7, BMP1, GOLGA2, SULF1, FRMD3, DNASE1L3, PHETA1, RTN4RL2, ZNF805, LRP4, NHS, CRELD1, ZSCAN21, USP5, RNF152, PPARA, ACTR3B, SCN3A, ANKS6, QSER1, MECP2, GIGYF1, PIGB, TFB1M, SERPINE2, ETNK2, MRTFB, PLXDC1, MUCL1, PAICS, PIGX
Column: 41392_2023_1511_MOESM2_ESM.xlsx-E6b_Regulatory_unit_top_genes-Unnamed_1611
Caption: to various clusters using well-established sets of marker genes (Fig. 3c and Supplementary Data **1**)  Supplementary Data 1

Genes (45): HELQ, THSD7A, BCL9, LEPROT, GABRA4, FBXW2, ASH1L, CXCL6, DTNB, MMP23B, CHP2, LGALS2, TAF1A, TNK1, THAP8, USE1, CRLF1, OR52K1, KCTD2, ZBTB34, CDK5R1, CRYBA4, MAP3K1, CCN5, ODF2L, CEP15, PLAG1, ZNF148, PPP1R26, ZNF436, CIB2, ACADSB, RNF175, WDPCP, TFCP2, FBLIM1, COX4I2, PUS7L, ITGA8, ATF7IP, TAGLN, ZNF438, CDK3, RANGAP1, TMUB2
Column: 41392_2023_1511_MOESM2_ESM.xlsx-E6b_Regulatory_unit_top_genes-Unnamed_1612
Caption: to various clusters using well-established sets of marker genes (Fig. 3c and Supplementary Data **1**)  Supplementary Data 1

Genes (43): FBXO17, CCDC68, SFMBT2, PIM1, UACA, BAALC, ASF1A, OSTN, SLC46A1, C5orf22, XPO4, ARHGEF11, USP34, MROH1, NUP50, ADAMTSL5, TMEM243, PISD, ARMH1, SNED1, CHST12, CEP250, CDK20, SIK2, DSEL, C8B, MAF, CCDC102A, MX2, CPB1, IDH3A, PRKG1, FAM169A, LRRC8C, TNNT1, MT3, HSD11B1L, STRADB, PLEKHF1, ZNF205, CA11, BACC1, SIN3B
Column: 41392_2023_1511_MOESM2_ESM.xlsx-E6b_Regulatory_unit_top_genes-Unnamed_1613
Caption: to various clusters using well-established sets of marker genes (Fig. 3c and Supplementary Data **1**)  Supplementary Data 1

Genes (37): METTL25, NUP155, ZNF652, ATXN1L, BRPF3, USP28, ZNF783, PDK2, FIZ1, SEMA6C, ZKSCAN4, HLCS, SLC30A6, TNRC18, CRTC1, TRIM65, FGD6, TMEM44, C4orf36, MMP9, IPO8, NAALADL2, FAM171A1, CNTROB, RNF43, CNNM3, PEX19, MDGA1, KLF9, SFXN1, KIAA1958, DET1, CPNE7, LAIR2, C7, SMARCAL1, RTKN
Column: 41392_2023_1511_MOESM2_ESM.xlsx-E6b_Regulatory_unit_top_genes-Unnamed_1614
Caption: to various clusters using well-established sets of marker genes (Fig. 3c and Supplementary Data **1**)  Supplementary Data 1

Genes (27): PLEKHG4B, TRADD, PDSS1, TMEM270, NR2C2AP, ANO3, H2AC8, FAM149B1, CCDC3, TSTD3P, AVIL, LRRC37B, SYNE4, NTHL1, H1-2, ZNF135, KLK10, IFI27L2, MTHFS, CHEK1, CXCL6, FAM131C, H2BC5, MB, GDA, LARP6, ZNF264
Column: 41392_2023_1511_MOESM2_ESM.xlsx-E6b_Regulatory_unit_top_genes-Unnamed_1615
Caption: to various clusters using well-established sets of marker genes (Fig. 3c and Supplementary Data **1**)  Supplementary Data 1

Genes (44): COQ6, SLC7A6, SEMA4F, C19orf73, SERPINB6, PRMT7, UPK1B, IGFBP6, UCK1, SOX2, SERPINB13, SAA1, PSMC6, BTD, GDA, TMEM185B, ACTR5, SIX5, CLU, GPN3, ZNF343, LRSAM1, ORAI3, PDE4C, GPANK1, KICS2, NUP88, ABTB1, FCER1A, LRFN3, NRG2, TAF7, ZNF69, FAM3C, TBL3, MSLN, USP21, EXOC2, INTS15, KPTN, SAA2, SERPINB10, EGFL6, KCNH3
Column: 41392_2023_1511_MOESM2_ESM.xlsx-E6b_Regulatory_unit_top_genes-Unnamed_1616
Caption: to various clusters using well-established sets of marker genes (Fig. 3c and Supplementary Data **1**)  Supplementary Data 1

Genes (42): CCL2, MAST3, VWA2, BYSL, C20orf204, ZNF260, ADARB2, EMILIN2, LPAR2, ZNF17, ZNF384, CELSR2, ZNF45, SERPINB7, ITLN1, GDI1, UBE3B, ANKRD53, LRSAM1, RSAD2, HSD17B3, ACO1, ENTR1, SOWAHD, BTN3A2, RAB40C, CYP26A1, ZMIZ1, R3HDM2, ZNF2, SLC46A3, CCL3L1, SMAD7, OTOS, IFNLR1, TEX2, HYPK, SEH1L, ZNF71, ZBTB38, KLHL29, PTCH2
Column: 41392_2023_1511_MOESM2_ESM.xlsx-E6b_Regulatory_unit_top_genes-Unnamed_1617
Caption: to various clusters using well-established sets of marker genes (Fig. 3c and Supplementary Data **1**)  Supplementary Data 1

Genes (35): PCID2, APOD, MSX2, IPO11, PATL2, MELTF, EPHA7, FGFR4, QPRT, ZNF391, PIP, HP, PDRG1, SYT5, PRB1, SOX8, DYNC1I1, ADARB2, AKAP19, GPR37L1, SLC2A9, NPIPA5, DIRAS1, TTYH1, RAB12, PDZRN3, CDH13, FOLH1, PRB3, H2AC18, SLC6A9, SPTLC1, PKDCC, SLC25A37, ANGPTL5
Column: 41392_2023_1511_MOESM2_ESM.xlsx-E6b_Regulatory_unit_top_genes-Unnamed_1618
Caption: to various clusters using well-established sets of marker genes (Fig. 3c and Supplementary Data **1**)  Supplementary Data 1

Genes (35): SCAI, NPIPA2, ST18, SOBP, SLC40A1, HINFP, CDA, CD1E, DES, BANF2, NMNAT3, CACHD1, CX3CR1, RNF17, FXYD6, ARMC6, P2RX4, GPALPP1, SYNPO2, PMM2, TAS2R10, SLC25A2, HAVCR1, EMP3, PPM1J, LIG1, XYLB, RNASE6, E2F5, CALD1, HAS2, TGM3, PRKX, ITM2C, PIK3R1
Column: 41392_2023_1511_MOESM2_ESM.xlsx-E6b_Regulatory_unit_top_genes-Unnamed_1619
Caption: to various clusters using well-established sets of marker genes (Fig. 3c and Supplementary Data **1**)  Supplementary Data 1

Genes (38): IGFBP3, ANKRD46, CLSTN3, CDK8, RFT1, TECPR1, FBXO17, CASP12, SLC35G2, ZBTB8B, NADK2, CACNB3, SLC6A8, ARMCX5, RBM28, ZNF367, SENP5, BPIFB2, ZMYM1, VWA7, CACNA1F, SHPK, CD40LG, CRCP, COG1, ACADVL, CLEC10A, CLU, KLHL35, ALDH3A1, INSIG1, IL4I1, LGALS9C, SMIM43, AVEN, MAPK14, S100A9, LY6G6C
Column: 41392_2023_1511_MOESM2_ESM.xlsx-E6b_Regulatory_unit_top_genes-Unnamed_1620
Caption: to various clusters using well-established sets of marker genes (Fig. 3c and Supplementary Data **1**)  Supplementary Data 1

Genes (40): AREG, SLC16A14, FBXO41, PTTG2, GARIN5A, ZNF772, HOXB6, FAM76B, PMS1, ZNF623, ZNF462, KTI12, VLDLR, WDR12, PHF12, MYLK, PGAM2, SH3GL3, TRAPPC8, INTS2, ENTPD2, DHFR2, C7orf25, TMPRSS5, EVI2A, ZNF836, TRIM59, EZH1, GTF3C5, TIMP1, NPIPB4, INTS9, ZBTB34, BBS5, ACTG2, DIPK1A, THSD7A, AJAP1, MMP13, FAM241A
Column: 41392_2023_1511_MOESM2_ESM.xlsx-E6b_Regulatory_unit_top_genes-Unnamed_1621
Caption: to various clusters using well-established sets of marker genes (Fig. 3c and Supplementary Data **1**)  Supplementary Data 1

Genes (39): ENTPD2, MYOM3, CIAO3, LYSMD1, CASP2, UST, CD79A, IGLL5, ZZZ3, MOCS1, QSER1, INPP5A, DCAF4, KIF20B, B3GALNT1, GALNT4, CDKN1A, IMPG2, ZBTB39, ITFG2, TNFRSF17, GJB5, PTGIS, RGS2, SHQ1, MMP10, TTI1, EVC2, RORB, MACROD2, KIF4A, EGLN3, ADGRV1, KLRG1, ZNF608, BCAR3, B3GNT7, TF, KAT6A
Column: 41392_2023_1511_MOESM2_ESM.xlsx-E6b_Regulatory_unit_top_genes-Unnamed_1622
Caption: to various clusters using well-established sets of marker genes (Fig. 3c and Supplementary Data **1**)  Supplementary Data 1

Genes (37): PODN, CST2, JUN, IL33R, LFNG, CRTAM, TARS3, KCNMB1, RASSF1, CD300LG, HOXB3, KISS1, HSD17B1, H1-10, PKD2L1, ATPAF1, OR3A3, PTGER3, MS4A1, SP5, PARP10, COQ3, CD248, LIMD2, CX3CR1, ZHX2, CD207, BAX, PPAN, CACNA2D3, TIGAR, OLFML3, RNF166, ALG8, GNGT2, ANTXR2, IL6R
Column: 41392_2023_1511_MOESM2_ESM.xlsx-E6b_Regulatory_unit_top_genes-Unnamed_1623
Caption: to various clusters using well-established sets of marker genes (Fig. 3c and Supplementary Data **1**)  Supplementary Data 1

Genes (38): MBOAT7, GSTA3, NPRL2, ASIC3, HS3ST6, IGFBP5, RSPH10B, PPP6R1, ZDHHC2, ZNF783, CNGA1, PDE1B, N4BP3, GNGT1, EML4, PCLO, MT1E, RBAK-RBAKDN, FBXO48, SHF, SERGEF, LYSMD2, ZDBF2, SULT1A2, TMEM45A, MYO7B, GNPAT, PIP5K1B, HSPB7, ARHGEF38, ADCK5, GAS2L2, AGBL4, TBL1X, ANKRD34A, ZXDC, MID1, PRR5L
Column: 41392_2023_1511_MOESM2_ESM.xlsx-E6b_Regulatory_unit_top_genes-Unnamed_1624
Caption: to various clusters using well-established sets of marker genes (Fig. 3c and Supplementary Data **1**)  Supplementary Data 1

Genes (32): TP53AIP1, H1-2, C22orf15, ZNF257, MYCBPAP, CFAP141, DPY19L2, CCDC89, TSPAN2, CCDC73, RSPH1, DLEC1, PFN4, CENPM, MIER2, KLHL13, CFAP161, NUPR2, MOBP, LKAAEAR1, DNHD1, ZNF273, POU2AF1, CFAP276, ZSCAN1, EEF1AKMT1, C20orf96, HMGN5, CFAP119, WDR91, CFAP47, DYNLRB2
Column: 41392_2023_1511_MOESM2_ESM.xlsx-E6b_Regulatory_unit_top_genes-Unnamed_1625
Caption: to various clusters using well-established sets of marker genes (Fig. 3c and Supplementary Data **1**)  Supplementary Data 1

Genes (39): BORA, IMPDH1, TAOK2, YJU2B, ERLIN1, GNL3L, DPP4, ERCC2, CUL4B, EARS2, SRF, ANGEL1, TRIM4, NLK, AP5S1, AXIN1, FUT1, KCTD13, SEPSECS, PLAG1, TGM3, ABHD3, ATG4D, PNPO, CABLES2, CBL, ZNF512B, DDX11, ZNF236, STK36, ZNF425, RAD51D, WNT4, FGF11, SDHAF4, DDX51, ZKSCAN8, ZNF558, STRA6
Column: 41392_2023_1511_MOESM2_ESM.xlsx-E6b_Regulatory_unit_top_genes-Unnamed_1626
Caption: to various clusters using well-established sets of marker genes (Fig. 3c and Supplementary Data **1**)  Supplementary Data 1

Genes (42): PUS7L, IRAG1, HTR2B, IL3RA, RIMS1, EGR2, MT1E, FHDC1, RASA4, SORBS1, ATP1A2, ZNF154, PDGFA, SERPINB9, ADGRE3, ATP6V1E2, MT1M, KLHL22, SDS, BHLHE41, DNAH14, RRN3, NCAM1, SOCS4, MARS2, CNRIP1, CST2, FAM241A, NCMAP, MSMO1, MATN2, OGN, KBTBD6, MT1F, NPM2, DYSF, CCND2, CD28, MT1H, MT1G, VWA5A, MATR3
Column: 41392_2023_1511_MOESM2_ESM.xlsx-E6b_Regulatory_unit_top_genes-Unnamed_1627
Caption: to various clusters using well-established sets of marker genes (Fig. 3c and Supplementary Data **1**)  Supplementary Data 1

Genes (40): LKAAEAR1, ZNF569, SLC39A10, PIGZ, USP35, RTKN2, KCNC2, TMTC4, HOXA4, C1orf50, DIP2C, CCNE2, CCL3, D2HGDH, MT1G, CHN2, KCNJ2, EYA1, PLD4, RFC3, SPATA2L, SYNJ1, EVI2A, HGD, PRDM16, H4C4, ACTG2, CFAP141, RHEBL1, SENP8, MATCAP1, CD244, ZNF691, EMILIN1, CCL4L1, PRICKLE1, RNF185, CCR10, C2CD4D, PIWIL3
Column: 41392_2023_1511_MOESM2_ESM.xlsx-E6b_Regulatory_unit_top_genes-Unnamed_1628
Caption: to various clusters using well-established sets of marker genes (Fig. 3c and Supplementary Data **1**)  Supplementary Data 1

Genes (35): KCNE4, TAFA5, MUC5B, TTC16, BATF, ZNF585A, CACNB3, TGFB2, INPP5B, MAT1A, TMEM178A, ZNF853, GPR156, KLHL13, CD79A, SIAH3, ENOX1, DYDC1, MFNG, CCDC136, IL22RA1, CROCC, STARD9, PZP, NTRK2, ZNF134, IFT74, PAIP2B, PTPN9, NR2C1, CALHM6, NELL2, FFAR2, BBS9, PGBDF
Column: 41392_2023_1511_MOESM2_ESM.xlsx-E6b_Regulatory_unit_top_genes-Unnamed_1629
Caption: to various clusters using well-established sets of marker genes (Fig. 3c and Supplementary Data **1**)  Supplementary Data 1

Genes (40): ADGRL2, CBR1, DHX32, RRAD, FBXO4, THAP5, ATP6V0A2, SFXN2, ZACN, MUC7, ARHGAP42, SLC12A2, TNFRSF11A, NAT14, RAB3B, ACOX3, ST7L, CNTNAP3, MLH3, DDX31, NOXO1, C4orf33, TMCO5A, HPS6, TCAIM, TNFRSF19, TLR6, SEC16B, PUS10, RWDD2A, RND2, ANKEF1, EDN3, DMBT1, ZNF724, CSRNP2, SERPINB9, PIP, TRMT9B, TTC7A
Column: 41392_2023_1511_MOESM2_ESM.xlsx-E6b_Regulatory_unit_top_genes-Unnamed_1630
Caption: to various clusters using well-established sets of marker genes (Fig. 3c and Supplementary Data **1**)  Supplementary Data 1

Genes (42): MYRIP, ZNF679, ARMCX2, ZNF727, RHOJ, CERKL, TEX9, STOX1, RBM14-RBM4, NCKAP5L, FDXACB1, ZNF608, TSPOAP1, WNT5A, KLHL35, SIAH3, DCDC2, ATXN7L1, ZNF479, ZNF474, CCDC175, STEAP4, GPT, LAG3, ARHGEF33, FAM114A2, PF4V1, ANKRD31, BBOX1, CEPT1, SAMD15, ZNF728, CCDC138, KCNH3, RGS7BP, SERPINB7, CP, GPATCH1, AGMAT, LRRC37A3, KIAA0825, MPDZ
Column: 41392_2023_1511_MOESM2_ESM.xlsx-E6b_Regulatory_unit_top_genes-Unnamed_1631
Caption: to various clusters using well-established sets of marker genes (Fig. 3c and Supplementary Data **1**)  Supplementary Data 1

Genes (32): CBR3, CDH23, CR1, RHCE, CCDC110, HK3, CYP2A13, NKIRAS2, ZNF471, C1QA, BLTP3B, THSD4, CDKL2, PCYT2, ZNF713, BPIFB2, FAHD2A, HLA-G, LRRC75A, RASGRP2, ZMYM4, ACMSD, SMC2, ANG, PLA1A, WARS1, PTPRZ1, ROBO2, IFT46, ADGRG2, ARHGEF38, DNAI3
Column: 41392_2023_1511_MOESM2_ESM.xlsx-E6b_Regulatory_unit_top_genes-Unnamed_1632
Caption: to various clusters using well-established sets of marker genes (Fig. 3c and Supplementary Data **1**)  Supplementary Data 1

Genes (39): RBPJ, COL8A1, COMP, PTTG2, NFASC, SH3KBP1, RP2, ZNF212, FBXO5, FMO1, NRGN, PHLPP1, SNAP25, FFAR2, OASL, UBASH3A, SUCLA2, LGMN, ADAD2, IL36RN, FAH, RASGRP4, AWAT2, PRELP, BATF2, CISH, AUNIP, CDH13, NSG2, BGN, PARP15, SYT10, IVL, SPIC, MFSD6L, SCO1, KRT80, SLC29A4, PLAAT1
Column: 41392_2023_1511_MOESM2_ESM.xlsx-E6b_Regulatory_unit_top_genes-Unnamed_1633
Caption: to various clusters using well-established sets of marker genes (Fig. 3c and Supplementary Data **1**)  Supplementary Data 1

Genes (35): FBXL6, PRIMPOL, THNSL1, MSS51, PPIF, VGLL3, SLC13A2, ERCC6L, C13orf42, MED31, CNTNAP3, DHFR, WDR97, TPPP, RSPH10B2, BBS7, ZNF331, HYOU1, AREL1, ZNF491, ERLN, RSPH3, ANXA10, TIMELESS, DNAJC27, CEP85, USP42, HCN4, FANCB, EPOR, KANSL1L, ANKRD36, STK26, VWA7, CNTNAP3B
Column: 41392_2023_1511_MOESM2_ESM.xlsx-E6b_Regulatory_unit_top_genes-Unnamed_1634
Caption: to various clusters using well-established sets of marker genes (Fig. 3c and Supplementary Data **1**)  Supplementary Data 1

Genes (39): WDR53, CCDC40, MAGED1, RCSD1, FZD1, ALDH3B1, SOX6, FAM120B, NPAS1, APBB1, SSBP3, AGK, MTSS2, STAC3, GP9, LRRC45, RAD54B, ERF, CES4A, FN1, STK11IP, LRRC10B, IRX3, AKR7A3, IQANK1, PREP, TFPI2, UCHL1, AGPAT5, CORO7, CCDC125, BCAS3, PLD1, GZMH, KIAA1671, IGF2BP2, FLNB, KCNJ16, SSBP4
Column: 41392_2023_1511_MOESM2_ESM.xlsx-E6b_Regulatory_unit_top_genes-Unnamed_1635
Caption: to various clusters using well-established sets of marker genes (Fig. 3c and Supplementary Data **1**)  Supplementary Data 1

Genes (37): ZNF729, OAZ3, KISS1, CACHD1, SERPINB10, GPR85, KANK1, DACT2, GOLGA6L4, FRZB, SCN2B, CKAP2, SALL2, PRH2, TAF9B, NMB, RGS5, TSPYL2, SRRM3, SOBP, CNN1, KIAA1586, ALDH1L2, ACD, BEX5, CRISP2, ZBTB14, GPX3, MMS22L, NT5M, RCL1, COXFA4L2, CFD, TPST2, ZNF774, WNT2B, ASB6
Column: 41392_2023_1511_MOESM2_ESM.xlsx-E6b_Regulatory_unit_top_genes-Unnamed_1636
Caption: to various clusters using well-established sets of marker genes (Fig. 3c and Supplementary Data **1**)  Supplementary Data 1

Genes (35): CCDC160, SNX16, HABP4, APOL2, MTMR4, EHD3, SLC67A2, ATOH8, CMPK2, ZFPM1, RGS7BP, CST2, PLA2R1, AVEN, ZBTB3, LIPE, KCNQ3, MRI1, GBP5, TRIM35, CA11, FTSJ1, ZDHHC2, NBPF11, ZNF558, KCTD14, RAVER2, FAM117B, NAALADL2, ATP7A, RELCH, LFNG, RBM20, NIPAL1, GBP1
Column: 41392_2023_1511_MOESM2_ESM.xlsx-E6b_Regulatory_unit_top_genes-Unnamed_1637
Caption: to various clusters using well-established sets of marker genes (Fig. 3c and Supplementary Data **1**)  Supplementary Data 1

Genes (36): SYDE2, ADGRG7, CTNNB1, PELI3, PLEKHA4, LYZ, ACSL6, MT2A, SND1, LARP1B, DCTN5, PLEKHG6, CCDC110, LDLRAD3, NPAS1, EDN2, CD96, ADK, ZNF226, RHCE, PSCA, RBMXL1, PRSS22, FAXDC2, USP5, FAM168A, RAPGEF4, SRPRB, ADCYAP1, GBP6, HMGCS2, STRA6, ANXA4, FBXO6, MTA2, NID2
Column: 41392_2023_1511_MOESM2_ESM.xlsx-E6b_Regulatory_unit_top_genes-Unnamed_1638
Caption: to various clusters using well-established sets of marker genes (Fig. 3c and Supplementary Data **1**)  Supplementary Data 1

Genes (38): FAM184B, CDH17, EBF1, TXNDC15, RAP2A, RNF17, XPC, TNNT3, PIK3R1, RIN1, VSNL1, TAS2R19, RASSF3, APBB1, ROM1, GRID1, TUBA3E, ROBO3, THSD4, PTGDR, RADX, EVPLL, SLC6A15, HSPA12B, TBC1D30, MDFI, ERC2, ZNF786, RTN4IP1, AP5S1, CDK14, TTC9C, SLC1A3, FAHD2B, ZNF814, SEC31B, SCARF2, SERGEF
Column: 41392_2023_1511_MOESM2_ESM.xlsx-E6b_Regulatory_unit_top_genes-Unnamed_1639
Caption: to various clusters using well-established sets of marker genes (Fig. 3c and Supplementary Data **1**)  Supplementary Data 1

Genes (38): INO80, NSD2, INTS4, NEDD1, PTER, TRIM5, RASSF8, CAMSAP3, NPAS3, TGM1, INVS, GAS2L3, RRM2, ZNF749, ZDHHC5, HMGN2, PKIB, TRMT1, ENPP2, MLH1, BRI3BP, IARS1, POLR1A, RIMKLA, SLC28A3, AMZ1, LIMS2, MKI67, FRMD1, OXCT1, MCM7, PCDH7, SNX8, ZNF587B, VPS18, ADGRB2, CRADD, GJA5
Column: 41392_2023_1511_MOESM2_ESM.xlsx-E6b_Regulatory_unit_top_genes-Unnamed_1640
Caption: to various clusters using well-established sets of marker genes (Fig. 3c and Supplementary Data **1**)  Supplementary Data 1

Genes (40): ZNF799, PDGFRL, IL15RA, EXD3, PTGDS, TLCD2, ZNF575, SGF29, NAIP, POLE2, CAPN6, UTY, CENPC, CCDC77, MST1, ZNF608, GPRASP2, AADAC, OXTR, MED20, OLFM2, LIPT1, COL5A1, MRM3, IL1B, SCD5, FSD1, ACIN1, IL18RAP, CCL23, CD1C, C17orf100, ZNF208, HOXB3, VWA8, CYSLTR1, PIGW, CEP57, ZSWIM5, JSRP1
Column: 41392_2023_1511_MOESM2_ESM.xlsx-E6b_Regulatory_unit_top_genes-Unnamed_1641
Caption: to various clusters using well-established sets of marker genes (Fig. 3c and Supplementary Data **1**)  Supplementary Data 1

Genes (42): DCAF4, APBB2, RAD51B, SGCD, COQ10A, LILRB1, UBQLN2, CXCL5, SVEP1, DCAF15, RASGRP2, USP12, BIRC7, ACKR3, G0S2, GALNT6, TNFAIP6, UPB1, FBXW8, CTNNBL1, SERGEF, TIGD5, ZNF613, ZNF783, CKMT2, ADCY3, KCNMA1, MARCKS, VGLL3, NME1-NME2, CCM2, MEGF6, HIVEP3, BLTP3B, TTC31, WDR37, SPTBN4, IGSF22, UTP15, CDC25C, NCBP3, SLC16A11
Column: 41392_2023_1511_MOESM2_ESM.xlsx-E6b_Regulatory_unit_top_genes-Unnamed_1642
Caption: to various clusters using well-established sets of marker genes (Fig. 3c and Supplementary Data **1**)  Supplementary Data 1

Genes (44): KLHL31, DPY19L1, CHCHD4, POU6F1, ZNF568, NUP58, UTP25, ZNF616, SAMD12, ARID1A, STYX, SOX5, ZNF160, EZH2, APBA3, VARS1, ZNF669, HNF4G, MANEA, CPNE9, PNPLA7, SKIDA1, GTPBP10, NUP155, CPOX, IPO13, XYLT2, CDK13, RTL6, COX15, ZNF318, HCFC1, BAP1, UBR2, SH3TC2, UBE2O, MSL1, PBX4, PRKX, ZNF736, DCAKD, BTN2A2, GRAMD4, NAA40
Column: 41392_2023_1511_MOESM2_ESM.xlsx-E6b_Regulatory_unit_top_genes-Unnamed_1643
Caption: to various clusters using well-established sets of marker genes (Fig. 3c and Supplementary Data **1**)  Supplementary Data 1

Genes (45): SAMD8, RORB, LASP1NB, CTDSPL2, BAZ2A, GDAP1, BRWD3, GBP2, ADGRL1, VEGFC, WWC2, AKAP8L, ARAP3, EPB41, DIDO1, ZNF141, DEDD, VPS33B, METTL4, NAV1, TMEM150C, MANEA, ZNF774, NUP153, ZNF346, VAV2, MFAP3L, RNF24, GOLGA8B, AFG2B, RNF34, NDST2, TTC31, GMNC, TRIM44, ZNF254, HARS2, NRG2, RAB11FIP3, CNGA4, APOL1, P2RY11, ATP2A1, EVC, RIMOC1
Column: 41392_2023_1511_MOESM2_ESM.xlsx-E6b_Regulatory_unit_top_genes-Unnamed_1644
Caption: to various clusters using well-established sets of marker genes (Fig. 3c and Supplementary Data **1**)  Supplementary Data 1

Genes (42): LHPP, CNTLN, STK11, ARHGAP44, ARID4A, ARID3B, MAP2K5, DDB2, CCDC51, PHACTR3, EPS15L1, TMEM86B, TSEN54, TBX6, CENPL, ZNF433, ABCD1, MAPKAPK5, INSIG2, MAP3K12, INPP5B, ANKFY1, BRD7, MLLT1, DNAJB12, HTT, SACK1A, FRAT2, ANKRD13D, FASN, GPRIN2, PRMT2, ZNF687, ZNF83, MRAS, GPATCH2, BIN2, PWWP2A, ALG2, VXN, ZFYVE9, CFL2
Column: 41392_2023_1511_MOESM2_ESM.xlsx-E6b_Regulatory_unit_top_genes-Unnamed_1645
Caption: to various clusters using well-established sets of marker genes (Fig. 3c and Supplementary Data **1**)  Supplementary Data 1

Genes (36): UBIAD1, HPS4, KRT6B, LHFPL6, FAM53B, RAMP3, SUPT6H, PPP1R12C, UGT1A8, NDEL1, MYBPC3, FANCC, AADAC, ABHD10, CIAO3, TRAPPC11, TMSB15B, ZBED6, CCDC137, RPA1, FOXO3, ZFY, NEU4, RGS5, COXFA4L2, TYRO3, EBLN2, HARS2, TSLIG3A, SLC26A11, TCAIM, DUSP28, WDR81, SPIB, MCOLN2, GFM2
Column: 41392_2023_1511_MOESM2_ESM.xlsx-E6b_Regulatory_unit_top_genes-Unnamed_1646
Caption: to various clusters using well-established sets of marker genes (Fig. 3c and Supplementary Data **1**)  Supplementary Data 1

Genes (43): FLOT2, CACNB4, OXGR1, SLC19A1, ZYX, INKA1, RFNG, MIGA1, NCAPH2, CEL, ATXN3, CEPT1, PUS7, SOX7, PCED1A, SHISA5, VEGFB, LRFN4, TBP, SLX1A, RCHY1, SDHAF1, MTA2, MT3, PNPLA6, SURF6, DUSP12, RNF123, OXA1L, CHCHD10, BCL7C, FNDC10, OSR1, FAM234A, ITGAM, HLF, HACE1, RWDD2B, PLXNA2, SLC27A4, INPP4A, CDKN1B, GPLD1
Column: 41392_2023_1511_MOESM2_ESM.xlsx-E6b_Regulatory_unit_top_genes-Unnamed_1647
Caption: to various clusters using well-established sets of marker genes (Fig. 3c and Supplementary Data **1**)  Supplementary Data 1

Genes (41): NOMO3, CDK5, PLCXD3, BCL11A, TMEM47, HMCN1, LGALS7, IP6K3, GABARAP, PRSS3, ANKRD34A, FBXO2, H1-4, MUCL1, FILIP1L, HNRNPA1L2, IDO1, UBE2D1, SLCO4A1, LYZ, CMYA5, H2AC6, RNF125, GARIN5A, USB1, INKA2, CRYAB, HMOX1, TMEM98, SNX31, CALB2, TNFRSF11B, TIMM23B, C6orf141, SHISA2, TTC39A, RNF212, GAB1, ZBED6, CXCL1, PLCD4
Column: 41392_2023_1511_MOESM2_ESM.xlsx-E6b_Regulatory_unit_top_genes-Unnamed_1648
Caption: to various clusters using well-established sets of marker genes (Fig. 3c and Supplementary Data **1**)  Supplementary Data 1

Genes (46): SYDE1, RORA, RPS6KA5, RHOH, SYNPO2, CYTIP, CDH11, ERO1A, CD3D, RIPK2, BPIFA2, GNG2, TMIGD2, ABCB5, SLC35B2, CD3E, EOLA2, ETS1, RYR2, PDE4B, RELL2, MEF2C, GPR171, TOR4A, CLEC2D, CD160, C10orf71, PTPN7, ABI3BP, OXNAD1, UBASH3A, HELQ, CCR6, IL26, RBL2, OAS3, DACT2, ZAP70, CD2, KLRB1, CD3G, KLRC2, LCK, STK17B, WFDC8, BAZ1A
Column: 41392_2023_1511_MOESM2_ESM.xlsx-E6b_Regulatory_unit_top_genes-Unnamed_1649
Caption: to various clusters using well-established sets of marker genes (Fig. 3c and Supplementary Data **1**)  Supplementary Data 1

Genes (46): CAMKMT, ATP6V1C2, TRIM62, POLR3B, MINPP1, CLCNKA, SH3RF2, SMKR1, SLC4A7, NBPF3, CALCOCO1, ZBTB49, RWDD1, DAPK2, CWH43, GLI1, PYGO2, MYLK, OTUD3, PROC, FBXL7, ZNF420, AKR1C1, MACROH2A2, P3H2, BTBD18, CTC1, LAMB2, CSRP1, ADAP1, WDR31, ALOX15B, UCKL1, PFKFB2, IQGAP3, POLRMT, TIGD6, CD1C, PAXIP1, RAD18, ZNF449, TMPRSS7, PRPF4, ZNF383, RNF34, SPP2
Column: 41392_2023_1511_MOESM2_ESM.xlsx-E6b_Regulatory_unit_top_genes-Unnamed_1650
Caption: to various clusters using well-established sets of marker genes (Fig. 3c and Supplementary Data **1**)  Supplementary Data 1

Genes (44): SNX9, SLC25A53, CIAPIN1, TNFAIP6, TLE2, MACF1, PYGB, THAP9, SIRT5, MMAA, TMEM187, FICD, TARBP1, KLRC2, PHLPP2, HID1, COPZ2, STOX2, HMGCS1, ALPK1, ZC3H15, RAP1GAP, NSMF, PTGDR, PGPEP1, RABEP2, KLHL35, TTPA, ZCCHC7, FLT3LG, ZNF564, TREM2, KCTD21, HEPACAM2, PHKA2, PLEKHA7, DNAJC25, UBOX5, RAB12, GPR153, FBXL12, NKAPL, MFAP3L, RWDD2A
Column: 41392_2023_1511_MOESM2_ESM.xlsx-E6b_Regulatory_unit_top_genes-Unnamed_1651
Caption: to various clusters using well-established sets of marker genes (Fig. 3c and Supplementary Data **1**)  Supplementary Data 1

Genes (31): THY1, MOCS3, ELL, KRT16, RGS5, SLC26A2, CDIP1, DDX20, PHLDB3, GLI1, BLM, ZNF304, DCUN1D2, PHLDB1, KLHL22, IGIP, IGFBP6, NEK8, PAN3, SAPCD2, DEFB124, SYNJ2, CAMTA2, NOXRED1, ZDHHC9, EDNRA, POLR3A, ZNF324B, KHDC1, GPATCH1, FOLR2
Column: 41392_2023_1511_MOESM2_ESM.xlsx-E6b_Regulatory_unit_top_genes-Unnamed_1652
Caption: to various clusters using well-established sets of marker genes (Fig. 3c and Supplementary Data **1**)  Supplementary Data 1

Genes (41): CAVIN4, SHISA4, SSPN, PC, FAM177B, C11orf21, FAM24B, TXNRD3, IGSF6, CCL3L1, CARD16, SLC26A2, MSLN, ATP6V1G3, RBP5, ZNF334, WDR5B, BBOX1, SLC5A7, CTRB2, TRMO, ZNF285, LRRC75A, HS3ST3B1, ZDHHC15, COL4A6, IL1R2, TMEM213, MYEF2, ATP6V0D2, LRRIQ3, CACNB4, CLEC12A, P2RY8, ZDHHC1, AGPAT5, ZNF250, PLCB2, VWCE, H2AC17, NUPR2
Column: 41392_2023_1511_MOESM2_ESM.xlsx-E6b_Regulatory_unit_top_genes-Unnamed_1653
Caption: to various clusters using well-established sets of marker genes (Fig. 3c and Supplementary Data **1**)  Supplementary Data 1

Genes (36): SFRP5, ZNF605, GLT8D2, ABI3BP, PPP2R2B, SLC25A29, HHIPL1, PDLIM7, ZNF641, FKBP10, RECK, PPM1L, ZNF141, ACTG2, HTR1F, PODN, HHIP, SFTPD, SCARF2, PENK, PGGHG, CD247, THBS3, SRC, MXRA8, AADAC, MS4A14, KIF26A, ZNF549, C1QTNF2, STIMATE, CENPK, PPY, CMYA5, GSN, INSR
Column: 41392_2023_1511_MOESM2_ESM.xlsx-E6b_Regulatory_unit_top_genes-Unnamed_1654
Caption: to various clusters using well-established sets of marker genes (Fig. 3c and Supplementary Data **1**)  Supplementary Data 1

Genes (38): BBS12, MDP1, SLC7A6, ZNF653, CENPS-CORT, TAF6, KLRD1, ABAT, CDC6, ENPP6, C14orf132, BBS2, CUL9, ZNF132, IFNLR1, TNNC2, KLHL29, IL17B, DIP2C, GMNN, ST8SIA2, KAT2B, ANKRD23, PPP1R36, BTBD9, OR8G5, SUPT3H, TMEM63A, ZNF213, TRAT1, FAM181A, IRAG1, EXOC4, INSIG2, KATNAL1, CATSPERE, GPR34, CXCL8
Column: 41392_2023_1511_MOESM2_ESM.xlsx-E6b_Regulatory_unit_top_genes-Unnamed_1655
Caption: to various clusters using well-established sets of marker genes (Fig. 3c and Supplementary Data **1**)  Supplementary Data 1

Genes (40): ADO, MUC2, NSUN6, LARP1B, HOOK1, LMBR1L, SLC4A10, ITK, CD300E, AFG2A, G0S2, APOBEC3A, FBXL20, FCN1, MSTO1, AIDA, PITPNB, GPRASP2, EIF1AD, SEC24B, VCAN, CENPO, FOXA3, GSDMC, ALMS1, SRGN, MINDY4, TNFSF8, DDN, RNF183, HDAC9, BBS9, ESRRG, SRARP, TIMP1, NXPE3, DCTN5, LDLRAD4, IER3, FPR1
Column: 41392_2023_1511_MOESM2_ESM.xlsx-E6b_Regulatory_unit_top_genes-Unnamed_1656
Caption: to various clusters using well-established sets of marker genes (Fig. 3c and Supplementary Data **1**)  Supplementary Data 1

Genes (44): MSR1, RBBP8NL, THSD7A, RPTN, TEX2, FAM76B, LEMD3, ALDH8A1, TMIGD2, TMEM268, ZNF772, SERGEF, SLC68A1, ZNF7, HOXB7, PAQR7, OASL, DCUN1D4, TRIM5, KCTD2, SIDT2, VTN, FKBP15, MIMS1, DLX1, CDH23, DDX3Y, EARS2, SPR, CPM, SLC38A9, FANCD2, ZBTB34, FAM78A, SOX17, MTNAP1, RGS13, MAP1LC3B2, CDA, ARSK, SRBD1, TMPRSS11B, H2AC8, HMMR
Column: 41392_2023_1511_MOESM2_ESM.xlsx-E6b_Regulatory_unit_top_genes-Unnamed_1657
Caption: to various clusters using well-established sets of marker genes (Fig. 3c and Supplementary Data **1**)  Supplementary Data 1

Genes (31): SLC13A3, MYO15B, ZNF426, COX4I2, HIGD1B, NME1-NME2, SYN1, ANKK1, LRRIQ3, PSG5, COXFA4L2, CCDC184, TRIM46, LAG3, DEFB124, ZNF589, DEPP1, ADORA1, LCN15, ASIC3, P3H2, GPIHBP1, PARVB, CORO7, ODF1, GUCY2F, MFNG, GPR146, ADRA2A, TGM3, LONRF3
Column: 41392_2023_1511_MOESM2_ESM.xlsx-E6b_Regulatory_unit_top_genes-Unnamed_1658
Caption: to various clusters using well-established sets of marker genes (Fig. 3c and Supplementary Data **1**)  Supplementary Data 1

Genes (49): TMEM80, NR0B1, TMEM121, LUC7L3, HSF1, DYNC1I2, TSEN34, THRAP3, DDX27, TPR, SON, CWC25, RBM39, SMC5, DHCR7, CEP63, RBM34, NRL, ZC3H13, DDX46, COL24A1, RBL2, CDK11A, THRA, ROCK1, SMC1A, MOB3B, NUCKS1, SRSF10, CWC27, ZRANB2, NOM1, LDOC1, UACA, HAUS5, AADAC, PRP4K, RASGRP4, BRD8, TRMT13, GTF2F1, SMPDL3B, DNTTIP2, NUCLEOLIN, ZSCAN1, SBNO1, GOSR1, KCNA3, ZC3H8
Column: 41392_2023_1511_MOESM2_ESM.xlsx-E6b_Regulatory_unit_top_genes-Unnamed_1659
Caption: to various clusters using well-established sets of marker genes (Fig. 3c and Supplementary Data **1**)  Supplementary Data 1

Genes (39): DCPS, PCYOX1L, SH2B3, CNIH3, BMPR1B, TMEM170B, HSD17B3, PRKN, DIO1, FBXL12, AFAP1L1, SCN1B, SIN3B, OAZ3, IL12RB1, FBXO17, FADS3, ALOX15B, TEX10, C15orf62, AMZ1, C8B, STEAP1, TUSC1, PSTPIP1, TMEM229B, CCDC102B, TLN2, ZNF205, ZNF689, SNRPN, PSTK, C2orf76, KRABD2, DAGLA, ZNF133, SLC25A13, LAMC2, MBD5
Column: 41392_2023_1511_MOESM2_ESM.xlsx-E6b_Regulatory_unit_top_genes-Unnamed_1660
Caption: to various clusters using well-established sets of marker genes (Fig. 3c and Supplementary Data **1**)  Supplementary Data 1

Genes (44): SPARC, TRAF1, WDFY1, TUBA1A, MYRIP, NYNRIN, EFHB, TMPRSS11D, ZNF319, SORCS2, ATP8A1, RC3H1, LMF1, TRNP1, SLCO4A1, TAPT1, RSPH14, DDIT3, CYP4B1, FRAT1, SAP30, GPER1, TSPAN33, RAB27B, CMIP, CRAMP1, CNTN3, LDAF1, PPP3CA, RNF144B, CCDC148, CHCHD4, SERTAD2, PIK3C3, ADAMTS1, MUC21, GPR155, C1orf56, TRIM6, RGCC, SLC19A2, S100A8, CSNK1G1, C1orf159
Column: 41392_2023_1511_MOESM2_ESM.xlsx-E6b_Regulatory_unit_top_genes-Unnamed_1661
Caption: to various clusters using well-established sets of marker genes (Fig. 3c and Supplementary Data **1**)  Supplementary Data 1

Genes (35): SRGAP1, SLIT2, TNNC1, EIF4H, FGFBP1, SFRP2, ACAT2, CCK, NSMF, RCN3, S100PBP, ROBO2, F10, KIF5C, CXCR3, COXFA4L2, GBP5, HS6ST2, PI16, ABTB1, CCDC122, APOBEC3D, GDF15, PCOLCE, MFAP5, SLC9B2, PLOD2, SV2C, RBMS2, GRM4, MSH5, FOXD2, CACNA2D3, INSIG1, USP11
Column: 41392_2023_1511_MOESM2_ESM.xlsx-E6b_Regulatory_unit_top_genes-Unnamed_1662
Caption: to various clusters using well-established sets of marker genes (Fig. 3c and Supplementary Data **1**)  Supplementary Data 1

Paper: PMC10256976 (part 31 of 42)
